Paper: PMC12883102
Source: Rummagene, which extracts columns of genes from supplementary tables. Genes are given as human symbols even where the study used another organism, and not in the table's order.

Column: Cytojournal-22-97.nxml-Table_1-Unnamed_0
Genes (5): IL6, STAT3, COL4A2, JAK2, GAPDH
